Gene lists read by software from the paper's tables and supplementary files (Rummagene). Names were converted to human gene symbols, whatever the organism studied; row order is not kept.

Genes (6): CDK2, CDK4, CDK6, GAPDH, PHB2, TCEAL1
Column: ott-14-239.nxml--Gene_Name
Caption: on a Step One Plus Real-Time PCR System (Biorad, USA). All primers, listed in **Table 1**  The Primers Used in qRT-PCRp21p53CDK2CDK4CDK6PHB2GAPDHReverse

Paper: PMC7812030
